Paper: PMC5085207
Gene lists read by software from the paper's tables and supplementary files (Rummagene). Names were converted to human gene symbols, whatever the organism studied; row order is not kept.

Column: oncotarget-07-35026.nxml--Gene_symbol
Caption: processes were actin and apoptosis-related processes (Figure 2A and Table 2). The miR-802-regulated genes Rnd**3**  Gene ontology enrichment involved mRNAs and functions of their encoding proteinsALDH1A3CALD1CASP2IGFBP3LIMCH1MYH11RND3SERINC3CDKN2A
Genes (9): ALDH1A3 CALD1 CASP2 CDKN2A IGFBP3 LIMCH1 MYH11 RND3 SERINC3
